Paper: PMC6379363
Source: Rummagene, which extracts columns of genes from supplementary tables. Genes are given as human symbols even where the study used another organism, and not in the table's order.

Column: 41598_2019_38713_MOESM2_ESM.xlsx-RCAD146_sequenced_peptides-Unnamed_4
Caption: Detailed information on the 146 RCAD-related peptides
Genes (38): MUC1 COL1A2 MUC3A COL5A3 COL27A1 UNC119 SPP1 MFAP5 COL17A1 COL3A1 UMOD KNG1 COL4A4 RBP4 IRAK2 SAA1 FGA SCRIB VGF SRL COL11A1 EFNA1 COL2A1 B2M COL5A1 HBD CSTA ANXA1 COL8A1 COL16A1 ACTB COL4A5 COL1A1 COL26A1 COL5A2 TRPC4AP GSN COL4A6

Column: 41598_2019_Article_38713.nxml--Gene_symbol
Caption: following the concept described by Benjamini and Hochberg29 and defined in the clinical proteomics guidelines**3**  Proteins origin of the 146 differentially excreted urinary peptides obtained by the comparison between RCAD and healthy patientsMUC3ACOL26A1UNC119COL5A3UMODCOL27A1CSTAHBDANXA1SRLCOL17A1IGLC2B2MSAA1COL11A1COL8A1KNG1COL1A1TRPC4APCOL5A2COL16A1MUC1IGKCCOL4A5COL4A6RBP4SCRIBCOL1A2ACTBVGFCOL3A1OPNCOL4A4COL2A1FGAEFNA1IL-1RIGKV4-1GSNMFAP5COL5A1
Genes (37): GSN CSTA COL26A1 COL4A5 COL27A1 COL8A1 SAA1 COL1A1 COL2A1 COL1A2 COL16A1 KNG1 B2M TRPC4AP UMOD COL11A1 MFAP5 SPP1 EFNA1 COL5A3 ANXA1 COL17A1 UNC119 MUC1 MUC3A ACTB COL4A4 VGF HBD COL4A6 FGA COL5A1 SCRIB COL5A2 SRL COL3A1 RBP4
